Gene lists read by software from the paper's tables and supplementary files (Rummagene). Names were converted to human gene symbols, whatever the organism studied; row order is not kept.

Genes (28): ADIPOR2, ARC, ARPC1A, ATRAID, BCL2L11, BRD3OS, CENPB, CLIC3, ERGIC1, ERI3, EXT2, GADD45B, GOLM1, GTF3C2, MAPK9, MBTPS1, PAM16, PDIA6, PDXK, RALY, RETREG2, SDC1, SERTAD1, SSRP1, TMEM184B, TMEM248, TSPAN4, ZFP36
Column: Table1.docx-1-Gene_Symbol

Genes (16): CHRNB2, MT-ATP6, MT-ATP8, MT-CO1, MT-CO2, MT-CO3, MT-CYB, MT-ND1, MT-ND4, MT-ND4L, MT-ND5, MT-ND6, SPDYE1, SPDYE18, SRCAP, TUG1
Column: Table1.docx-2-Gene_Symbol

Paper: PMC11754274
